Paper: PMC4607523
Source: Rummagene, which extracts columns of genes from supplementary tables. Genes are given as human symbols even where the study used another organism, and not in the table's order.

Column: evv166.nxml--Gene_Symbol
Caption: test detected two outlier linked variants in YRI, which also had unusually high FST (**table 2**)  Candidate Targets of Positive Selection in Human PopulationsSITREHSLC5A1SLC2A2SLC2A5
Genes (9): TAS1R2, SLC2A2, TAS1R3, MGAM, TREH, SI, LCT, SLC2A5, SLC5A1

Column: evv166.nxml--Gene
Caption: test detected two outlier linked variants in YRI, which also had unusually high FST (**table 2**)  Candidate Targets of Positive Selection in Human PopulationsSITREHSLC5A1SLC2A2SLC2A5
Genes (5): TREH, SLC2A2, SI, SLC2A5, SLC5A1
